Paper: PMC5344538
Source: Rummagene, which extracts columns of genes from supplementary tables. Genes are given as human symbols even where the study used another organism, and not in the table's order.

Column: ppat.1006226.s010.xlsx-S1_Table-Unnamed_0
Caption: include ATF3, FOSL2, JUN, FOS and FOSB from the FOS/JUN gene family (Fig 2B; **S1 Table**)  Genes similarly altered by HIV-1 in gut and mitogen-activated blood CD4+ T cells.(XLSX)  Click here for additional data file
Genes (29): EGR2, APOBEC3H, IL18RAP, IFIT2, EGR1, SPRY1, JUN, FOSL2, FOSB, ACTA2, FOS, DDIT4, PLCL1, RAB27B, EEIG1, RASGRP2, ATF3, TCF7, MAL, NOL4L, IGF1R, BCL6, PRMT2, MTCL3, PHLDA1, IER3, NELL2, NR4A3, TNF

Column: ppat.1006226.s016.xlsx-S7_Table-Unnamed_0
Caption: death of T lymphocytes, apoptosis and necrosis based on specific genes that were altered (**S7 Table**)  Gene expression changes that served as the basis for predicted downstream effects of HIV-1 infection.(XLSX)  Click here for additional data file
Genes (97): MXI1, THBD, SRCAP, GZMB, GIMAP5, CXCL3, AS3MT, IGF1R, POU4F1, PPIA, CCL5, JUNB, GZMH, DCK, EGR2, ITGB1, JUN, RABGGTA, CFH, FBXW7, RETREG1, CYP1B1, HIP1, SLC16A1, HLA-DRB4, ICAM1, EBAG9, CD28, GNA13, NKX2-5, PEA15, KIF14, TLR2, DUX4, LMNB1, FGF20, EGR1, BUB1, DUSP1, BRD2, CAMK4, FOS, NT5E, RPAP3, TP73, NEUROG1, PLAUR, EMG1, MELK, PRDX1, PNP, FKBPL, ETS1, DNAJB1, PTN, CDKN1B, GADD45A, PARK7, PRKG1, SCD, CDC6, SNPH, CDKN2D, IGFBP4, IER3, IL7R, TNS4, PCK2, SMAD4, GIMAP4, ZMYM3, ITGA4, CLCF1, MAPK12, GNRH1, CDK1, MYC, LTB, TNFRSF18, SMARCC1, HCST, SIAH1, FOSB, ADNP, DEFA6, CDC20, IL2RA, UNC13B, ST6GAL1, TPX2, BCL6, CTF1, PARP16, HDAC4, DCTN2, LEF1, GGT1

Column: ppat.1006226.s015.xlsx-S6_Table-Unnamed_0
Caption: subjected to microarray analyses. We identified 525 differentially altered genes (Fig 6A). Fig 6B, **S6 Fig**  Upregulated and downregulated genes in microbe-exposed gut CD4+ T cells following HIV-1 infection.(XLSX)  Click here for additional data file
Genes (272): NABP2, NUSAP1, NLGN2, ULBP3, DUX4, UBE2D1, GRK3, UNC13B, IGFBP4, HLA-DRB4, TMEM82, QPCTL, FOS, EGR1, EEF1AKMT1, EML6, TNS4, LCE1F, SLC14A1, RPL31, HIP1, HOMER3, HLA-DMB, KRTAP10-1, GGT1, HDAC4, TIMM8B, LCE3C, TMPRSS3, SYPL1, SGK2, GPR34, NDUFA5, DUSP1, HNRNPM, GZMA, DENND1C, FES, MT-ND4L, JUN, OOSP2, FUT1, RILP, IDI1, CHAD, PTPA, POU4F1, PLCE1, MED25, FBXW10B, DENND5A, PRDX1, C9orf43, MAPK12, MRPL33, APOBEC3H, BCO2, BNIP1, TNFRSF18, SPRY1, HSD17B14, L2HGDH, PARK7, STARD10, HCST, THAP2, RPL39L, SQLE, SPRED2, THBD, KIF14, TPX2, ENTHD1, OR1D4, SLC16A1, MPC2, RFPL2, LEMD1, POR, CCR1, FADS1, H2BC15, HMHB1, LMNB1, OVOL1, DBF4, LRRC52, HSPA2, FRMPD3, IL23R, IGLON5, DND1, CCDC85B, KLHDC9, FOXM1, SNPH, IL26, FTHL17, CDHR1, WFDC5, NCR3, E2F8, RUMY1, DHDH, TAC3, AMT, SAMD13, KLHL22, DNAI2, VSTM2B, DNAJA1, APOF, CYP1B1, ARMCX4, BST2, FAM3D, CDK1, RTL8B, FOSB, CHRFAM7A, CELSR2, CDKN2D, THAP10, NT5DC2, VWA5A, ICAM1, MICAL2, STX1A, IL2RA, CDC6, ADO, TMEM151A, TST, ABTB2, GADD45A, TSLIG1, TMEM217, FGF20, PRC1, HAPLN2, TIGAR, PSRC1, JUNB, ZNF516, ATP13A5, CCNP, CLEC4A, CEP55, TANC1, SCD, ZCCHC18, TMC3, NKX2-5, IFI35, TLR2, NUTF2, BUB1, ZNF205, SFT2D1, PCK2, IFIT3, PFDN6, C2orf15, SEMG1, TARP, TIMM17A, CXCL3, SMIM19, IRF2BPL, MYL5, TMEM68, TPM4, HSF4, PHLDA3, SPINK2, HOXA3, EGR2, KRCC1, BCL6, NEU1, PPP1R42, SIAH1, PLXDC1, CFH, MEAK7, GNRH1, MT-CYB, PTN, H3-4, MT-ND5, PCOLCE, DIAPH3, RBM7, FAM43A, MINDY4B, IL36A, GARRE1, PCID2, SPIN4, ZCCHC12, PAX8, MT-ND6, LEUTX, TMEM95, RAB24, TTYH3, NPAS2, PHOSPHO1, ITPRID2, FTMT, GZMB, RTP3, P2RX5, LEFTY1, GZMH, C19orf18, PSD4, MYOF, CHRNA1, PLAUR, ASGR1, ZNRF1, GLRA2, NEUROG1, COL9A2, PRKG1, GPIHBP1, INSIG1, HECW1, SLC2A3, TSPOAP1, CTF1, HSDL2, MATK, TUBB4A, OIP5, MT-CO1, PIANP, PLAC9, CDC20, NPC2, DCTN2, CBY3, CERS4, ICAM3, ZSWIM4, GRIN2D, IER3, FKBPL, ADPRH, ZNF727, PEA15, OR10Q1, CEP19, KRT10, LANCL3, FADS3, PRLHR, GTF2A2, H1-5, OTUB2, MELK, POLD4, NETO2, TSSK6, DCAF12L2, TP73, ITIH2, UQCC5, ANKRD37, PPIF, GSTO1

Column: ppat.1006226.s015.xlsx-S6_Table-Unnamed_6
Genes (314): ZIK1, SMN1, G2E3, COG3, EXOSC8, PPP1R3F, EEF2KMT, CBX6, NCDN, TP53I11, MYC, SNX27, RNF220, ZFP62, ABRACL, NAPEPLD, NRBF2, TMEM185B, SESN3, EBAG9, KLHL20, HNRNPDL, LMBR1, RPL23A, USP32, TMEM107, CELF6, CHML, RETREG1, LENEP, PDPR, POLR3B, ZNF568, UTP20, OR8K3, IGK, PDCD7, RPE, TIFA, UPB1, CTDNEP1, GDPD3, CNOT6L, ZNF382, TLCD2, ZNF26, ZNF547, PRAMEF12, MAT2B, RAB27B, RCC2, ZMYM3, CHD9, VILL, SMAD4, HYCC2, KNOP1, DNAJA4, C1orf94, BBS2, WDR73, TIGIT, IGF1R, NOP56, CABS1, NT5DC3, ZNF784, TBC1D5, PCF11, DCAF17, COQ10A, TCEA2, MFSD6, GIMAP4, SIT1, CLCF1, POLR3H, CMTM7, DEFA6, IL7R, RNF187, FAR2, S100PBP, PNMA1, DNAAF10, FAM32A, ING3, RNASET2, IFT172, RSRC2, BTF3L4, POU5F1B, MEPCE, APRT, ZNF181, SRCAP, MPP2, SGCB, PKD2, CDIN1, TMEM87B, MARCHF7, FBXW7, SLC22A31, USP29, RABGGTA, PPIA, RBM6, UGP2, ZNF331, SLC6A16, RAB40B, KICS2, ANK1, JAML, RASGRP2, FRG1, ITGB1, WDR6, ALKBH8, LRRN3, RPAP3, ZBTB33, TCHP, ADAT1, BMP1, COX19, ABCB8, PDE4DIP, SPMIP4, ZNF180, HACE1, RUVBL1, SMARCC1, ZNF792, SUMO3, MYO16, LCE3B, PRMT6, HSPA1L, DEAF1, PAG1, SPON1, ADAM23, HSPBAP1, RPL18A, TCP11L2, USE1, LYSMD2, FAM117B, COPG2, METTL14, SMS, PDSS1, CCNI, GNA13, PRSS22, CD52, ZC2HC1A, AS3MT, UBAC1, NUDT3, GFPT2, DNAJB1, FAM161A, NOP2, SMIM20, DOCK7, MXI1, PFKL, SPATA6L, TC2N, CASTOR2, RAB30, EPHA1, RTF1, NDE1, NCOR2, CANX, CAMK4, HKDC1, LRRC23, CFHR4, PARP16, CD84, BCKDHB, PSMD3, ACSL4, NUAK2, H2AZ1, CCL5, CIAPIN1, CDKN1B, CD28, DNAJB9, DHX29, GMEB2, GPR15, ST6GAL1, CRYZ, OR12D3, TCF7, EEIG1, KIAA1328, ARHGAP15, NT5E, EPC2, ZGLP1, INO80, ST8SIA1, TRUB2, PPIE, LEF1, NECAP2, POLR3G, NELFCD, RIPOR2, BPNT1, GRWD1, HARBI1, RPL22L1, CDC42SE2, EMG1, LTB, USP21, YPEL2, COA3, IL23A, OBSCN, TUBD1, IFT38, PPIP5K1, TTC39B, RAB1A, SNX11, MBTPS1, PATZ1, RASA4, KRTAP20-1, BRD2, SETD2, PLXNA1, PNRC2, PGGT1B, TSTD1, TCTN3, CCSAP, INTS15, RPL37, CTSO, SLC2A4RG, MTERF4, CYB5B, DPEP2, RABAC1, ENTPD7, ZNF550, PLCL1, NAP1L4, CIB4, FAM120C, CDC14A, DCK, SLC44A2, KCNAB3, GIMAP5, SLC31A1, ANKMY1, PPRC1, PLCD1, SAMD1, OTUD6B, ASB6, TXLNG, VPS25, DDX31, IGSF9B, TMEM185A, ADAMTSL5, SYT9, YME1L1, UVSSA, AGBL5, EPB41, MPZL2, SNRPN, KLF16, R3HDM4, C1S, CEP89, PNP, APBA2, ODF2L, B3GALT2, MGLL, CSTF3, KRTAP5-6, NUP35, ADNP, USPL1, LTO1, ETS1, SPRR2D, RBM45, MMP25, ITGA4, RPS6KL1, GIMAP6, HAUS2, RASGRF2, BCAP31, PAOX, PDSS2, PBX2

Column: ppat.1006226.s013.xlsx-S4_Table-Unnamed_0
Caption: altered genes in mitogen-activated, peripheral blood CD4+ T cells grown under Th17 polarizing conditions (**S4 Table**)  Genes associated with peripheral blood Th17 cell polarization.(XLSX)  Click here for additional data file
Genes (20): ZNRF1, TRIB1, CCL20, PTPN13, LGALS3, CTSH, IL23R, CXCR6, FAM241A, IL1R1, CTLA4, ADAM12, SLC4A10, LRP12, ABCB1, TNFSF13B, RORC, GBP5, ITGA3, TIFA

Column: ppat.1006226.s013.xlsx-S4_Table-Unnamed_1
Genes (18): C1orf21, RNASE6, PECAM1, PPFIBP1, MS4A2, CRLF2, NKG7, FCER1G, HDC, RNASE3, PDE7B, SAMD3, RNASE2, CPA3, CLC, EPX, TYROBP, MS4A3

Column: ppat.1006226.s011.xlsx-S2_Table-Unnamed_0
Caption: were novel relative to the Imbeault et al study. Fig 2C, S4 Fig and **S2 Table**  Upregulated and downregulated genes in gut CD4+ T cells following HIV-1 infection.(XLSX)  Click here for additional data file
Genes (319): KRT4, IRF2BPL, SLC10A2, GXYLT2, TINCR, PDLIM1, KRTAP23-1, XRCC1, GALNT6, ASTL, FCGR2B, F2RL3, DAB2, SDK1, NR1H3, BORCS8-MEF2B, WRNIP1, IL18RAP, KRT31, CALCOCO2, VPS26B, DPPA5, CCS, AMPH, ACVR1B, MICAL1, PPP1R15A, SDF2L1, ZNF490, ZFYVE28, HLA-DRB1, CSTB, SHANK2, H2AC4, GRAMD4, FZD4, SOX4, FBXW8, NR4A3, MT-CO1, EGR1, RILP, ATP6V0E1, HNF1B, UQCC5, APOC1, RARG, LMNA, PPP1R3G, DHCR7, SHROOM2, AGT, ATAD3B, TNP1, GPR68, SAMD10, GTF2H5, TNF, SOCS4, SPTSSB, CIMAP1D, PLA2G2C, CD59, NSF, LRRC55, EGR2, GALE, PLXNB2, BUD23, MT-CO2, SPANXN5, SLC16A6, CDT1, WNT1, DAZL, DCST2, GOT2, CES1, SERPINA6, TRIM3, SLC7A8, IFI27, AKR7A2, STX1A, RFX4, NAPSA, LY6G6F, LLPH, BLK, SCRIB, GPR25, MITF, PHLDA1, RCN1, CCDC127, KLF10, CLIP3, AUP1, NQO2, BCL6, THY1, CIMAP1A, PTGES, SLC6A18, EPHX3, SULT1C4, HDAC4, CEP170B, OR1E2, MT-ND5, PLK5, EFNA1, TARP, ZFP30, OR52I1, PPP1R37, EPHA3, ARID5A, CATSPERB, NUDT22, LY96, TSPAN3, CALML3, CLIC1, SUB1, EBF1, GPD2, CMTM1, UPF3B, HNRNPM, ATMIN, DDIT4, CLDN1, PFN3, TUSC1, KPRP, WHRN, SLC43A3, ATF3, FOSL2, CSN3, OR5AS1, NEIL1, ISLR2, LRP5, HLA-DMB, DPM3, NFAM1, HRAS, ZNF580, CD276, CPD, SPR, PEX2, TUBB2B, PROP1, LOC728392, C9orf43, SLC6A20, SLC14A1, MAPK12, ACTA2, YJEFN3, PNCK, SPINK2, CLN8, PARK7, JUN, TCF7L1, POTEI, PLEKHF1, LILRB5, EIF2B2, GDA, SEMA6C, GRK6, CELA3A, CIMAP1C, MPZL1, FAM167A, H4C2, CENATAC, KRTAP12-1, GRM1, TMED3, STX10, ITSN1, TMEM38A, SBK1, FBXL22, FOSB, BOD1L2, CIRBP, SIAH3, ICAM3, RTP1, FCRL6, TENT5B, OR5AN1, INPP5J, GGT5, FOXD2, ABCA1, PRDX1, GAL3ST2, GLA, SFT2D1, TMED8, ADCY4, HYAL2, SLC2A3, FRMD6, LGALS1, MSH5, EGFLAM, CDK9, TFPT, ZNF691, CABLES2, NHLRC3, CLSTN3, ATF7IP2, HAPLN2, JUNB, GLTPD2, FOXR1, ALG14, APOBEC3H, RAB37, MAN2B1, LAIR1, MPZL3, TAS1R1, ALOX5AP, KCNC3, NIPSNAP3B, RAB24, HMGN3, LHX5, FOS, IER3, C1orf56, FAM43A, MIB2, FKBP7, CD320, ANKRD24, ZNF765, C1RL, SLC47A1, SRGAP2, NKG7, VCAN, ZNF425, INA, OR4C5, NPPC, OR56A3, DUSP6, TNFRSF10A, ARHGAP31, TACC2, NRBP2, PLA1A, CRB3, BLVRB, RCBTB2, FSHR, ACTL8, TCN2, BEX5, KLRG2, TTLL11, NCR3, DAD1, SMIM22, ATP13A5, NICOL1, EGR4, CDH12, GZMH, CDKN1C, GALNT5, NCF4, STARD9, PRKAG1, RIBC2, ATP6AP2, FCRLB, GPR32, OTOS, SPRY1, PERM1, DHCR24, BST2, TXN2, KLHL11, CMKLR2, C6orf52, GSTO2, ZNF157, CAMP, CFAP206, KRT10, AP2S1, SREBF1, PLD3, KLK15, TGM2, ZNF821, CFAP74, RAX, PAX4, GAS2L1, THBD, RIMS3, OAF, TIMP1, F10

Column: ppat.1006226.s011.xlsx-S2_Table-Unnamed_6
Genes (475): ATG13, NAA60, NRM, CEP72, TENM1, FEM1A, ATXN7L3, LCLAT1, FAAH2, UGGT1, SRSF8, ZNF33B, ZNF154, KPNA5, CDKN3, TATDN2, TMEM87A, H3-5, SMYD2, BIN3, BUD13, ERN1, PASK, LSG1, EPHB6, ALG1, ZNF592, RAB1A, IL7R, SVBP, BCL11B, PABIR3, GRAMD1A, DET1, ADCK1, EMB, ZNF507, IL27RA, GFPT2, VAPA, RIPOR2, SLC5A6, IFI16, PITPNB, LCMT1, MYC, PCBD2, MAP4K2, ANAPC15, DNAJB9, CCDC191, EXPH5, PBXIP1, DARS2, SAMD1, HERPUD2, LNPEP, LDB1, AGER, RCC2, SNX17, NOPCHAP1, DRICH1, RPS6KA5, CSRP1, BOLA3, NAPEPLD, SPAG7, TMA16, TMEM156, QSOX2, HNRNPF, RPS29, UXT, POMGNT1, TCF7, PHACTR4, ZBTB45, ZNF805, ARHGAP25, DDX6, GOLGA7, CPQ, PYHIN1, GPATCH4, DEAF1, PRMT2, LIG3, PLEKHO1, COQ5, SCML4, FBXO7, ARHGAP1, SMURF2, RAB5A, IL9R, NELL2, TRMT1, PPRC1, ARAP3, IL10RA, TLK1, RNASEH1, RABEPK, GCSAM, NGDN, MRPL22, TIMM9, ZNF350, HABP4, RPA1, RNF125, HELB, FAM32A, ZNF25, SELL, TC2N, FOXJ3, IPO7, PCF11, DYRK1A, ATAD5, FBXO5, ZC3H7A, ABCD2, RPRD1B, ZNF43, TUBB, SMAP2, CLUH, USP37, ZNF470, SLC15A4, C6orf136, FAM217B, RPS6KA3, KAT5, SPICE1, PNRC2, ADH5, PECR, ABCA7, YME1L1, CD4, ARID5B, TLE5, PFKL, SCMH1, LMF2, NEK3, ZNF737, MCM3, MYO16, ZNF552, BMF, NIFK, FGF9, GCNA, EVL, N4BP1, OAS3, NCOA7, SCAPER, CCDC186, GIMAP5, OGFOD3, DCP1A, EEIG1, PRIM1, ZNF772, BLM, ZNF784, PLEKHA5, ATXN3, CD3G, SLC35C1, H3C7, RAB11B, EHMT2, SELPLG, ATG16L1, CTC1, DESI2, PGAP3, PTS, MATR3, XYLT2, SP2, TRANK1, CALHM6, NFRKB, BRD2, HHAT, WASF2, RNF25, FMNL1, SAFB, EIF2A, IL23A, CHST11, IDS, SF3B5, MAN2B2, PNO1, RAB43, WHAMM, NOL4L, MPHOSPH10, TNFAIP3, DHX16, ALMS1, CMTM3, TMEM192, FAM193A, STK24, MARCHF9, NFKBIA, MEPCE, TESPA1, ATP6V1D, TIMM22, SPIN1, SEC61A1, NR3C1, DEDD, ARID3B, PLIN3, CNST, CDK7, TAP2, LTB, PLAA, CAPNS1, KIF16B, FAM76B, UBIAD1, BRAF, FCRL3, PLEKHA7, DCP1B, DPH6, C18orf54, CD28, OGFR, DYNC1LI2, SPATA13, TPMT, CDC14A, RFWD3, UBE2O, BRCC3, PLCL1, GRAP, RCSD1, ZZZ3, NVL, ETS1, NFYB, TOMM70, WDR43, EVI2B, MMGT1, LETM1, B3GALT2, PPP1R3F, SPINT2, S1PR1, GPR107, FERRY3, CCND2, WWP2, RPS27, THNSL1, POLR3D, ZBTB16, ERAL1, TTC39B, ISG20, IKZF4, FGD3, RGL1, ZNF649, VAMP2, PNMA3, BSCL2, SMIM8, TAF8, CREBBP, ELAPOR2, TCAF2, ABCC5, RNGTT, NRIP1, TMOD4, HLA-B, CENPQ, TNFRSF25, ZNF91, CS, PPP2R3B, RRN3, DGLUCY, CYTH3, EPB41, HTATSF1, TASP1, PITPNC1, MYDGF, MAL, ARRDC5, INPP5B, SNRPN, NMT2, CELF6, POLR3B, RASGRP1, SLC25A23, ZXDA, FTO, DGKA, H3-7, ARMC2, SPTAN1, CEP85L, TBC1D2, H2AC15, ASF1A, AGO4, MED16, PLEKHJ1, CLINT1, PAG1, ATP6V1B2, PANK4, CCR6, ZNF496, GIMAP7, PIGU, TTC27, UBTF, APBB1IP, ZNF256, ARAF, SLU7, RPL17, MYH8, ZFP1, TMEM250, ZCCHC2, TAF4, EFL1, SNAPC4, VPS45, CDK20, FOXN2, TIMM50, RBM11, PLXNA1, SMG1, ALKBH1, GRSF1, NOP14, SEH1L, DOP1B, SHC1, YDJC, BZW2, RAB27B, IGF1R, DHX9, H2BC15, DCPS, HEATR6, HDDC2, KTN1, MED15, LARP1, PPIA, KLHL26, UTP20, NOL12, CHMP7, RBM6, OBSCN, SPRYD3, RPL22L1, LMO4, ADAM19, GAGE1, LIMD2, ZNF527, PRXL2C, ZNF836, CASP2, HERC6, RAB19, EIF5, TRMO, SET, ATP8B2, ZNF671, HSPA13, IKZF3, RPL10, G3BP1, DPAGT1, CAPZB, PHF19, RNH1, DCAF17, FAM89B, TIMD4, SEC16A, TMEM53, B3GALT4, SDHAF2, USF1, CCP110, MTCL3, CDIN1, RASGRP2, DDX5, CLIC5, NSUN4, POGK, RABIF, NSMAF, CCR2, KDM6B, TMEM164, SUV39H1, NDC1, PNRC1, ZNF708, IFT46, REPS1, DCAF10, NOLC1, PSMD14, AP2B1, RHBDF2, CDC42SE2, NEIL2, COG3, PPP1R15B, PHF10, ZNF547, PHACTR2, SGTB, WFDC10B, ADRB2, LRRN3, MRPL35, ZNF227, MCUR1, PUS7, PPP1CB, ZNF410, ZNF101, IFIT2, HEXIM1, GPR183, SHKBP1, CHD7, RBM19, P2RY10, ZNF530, MCUB, LARS2, NCOR2, ST7, NEDD4, ZNF653, INO80C, MORC3

Column: ppat.1006226.s014.xlsx-S5_Table-Unnamed_1
Caption: restriction factors such as MX2, SAMHD1, Tetherin (BST2), Viperin (RSAD2), ISG15 and IFITMs [43] (**S5 Table**)  Microbe-induced ISGs versus HIV-1-induced ISGs in microbe-exposed gut CD4+ T cells.(XLSX)  Click here for additional data file
Genes (64): HLA-E, BBC3, LGALS3BP, SAMHD1, EPSTI1, RFC2, RABGAP1L, OAS2, DTX3L, MS4A4A, IFI44L, IRF2, BST2, WARS1, PPP3CA, IFIT2, IFITM2, HLA-A, SAMD9L, IFIT3, BAG1, PARP9, TRIM22, IFNB1, RSAD2, LAMP3, DDX60, SECTM1, PSMB8, IP6K2, RBCK1, COL16A1, MYD88, IFI6, IDO1, GCH1, IFI30, C3AR1, PSMB9, CYTH1, TLR3, GBP1, IRF9, UBE2L6, HERC5, GBP2, CASP7, GZMB, IFITM3, IFITM1, MX2, IRF1, MYL9, TAP1, STAP1, PSME1, ISG15, TCL1A, TMEM140, STAT1, IL12RB2, TRAFD1, IFI44, CCR7

Column: ppat.1006226.s014.xlsx-S5_Table-Unnamed_4
Genes (11): IFI44L, PARP9, GZMB, GBP1, WARS1, ISG15, LAMP3, RSAD2, BST2, IFIT3, STAP1

Column: ppat.1006226.s014.xlsx-S5_Table-Unnamed_5
Genes (32): LY6E, FCER1A, PLOD2, SERPING1, TEAD4, PMAIP1, CCL2, IFIT1, OASL, KCNJ15, PLSCR1, C1QC, LILRA3, PDZK1IP1, E2F2, CMTM2, RFC2, PDXK, VEGFC, CYCS, MICB, NTRK1, SAMD9, IRF5, C3AR1, IRF8, IFI35, EGR1, CMPK2, EGR2, MELK, TREML1

Column: ppat.1006226.s012.xlsx-S3_Table-Unnamed_0
Caption: analyses. We identified 525 differentially altered genes (Fig 6A). Fig 6B, S6 Fig and **S3 Table**  Upregulated and downregulated genes in gut CD4+ T cells following exposure to Prevotella stercorea.(XLSX)  Click here for additional data file
Genes (212): CD276, SPAG5, CD7, NET1, PSMB9, ACTR1A, SNAPIN, LRP12, DAZL, H2BC14, MAPRE2, SMCO4, NRBP2, NDC80, TTLL10, TRUB2, TPM4, PYCARD, RASSF3, GBP4, HAPLN3, TLR10, ZNF182, CLMP, H2AC25, ADAMTSL2, ENTPD4, IL11, GNAT2, CLRN2, MRPL40, RPL18A, TNIK, LRRCC1, MGRN1, KGD4, HMG20B, EML4, CYP2D6, MT1F, HDAC4, RAB36, LGALS3BP, BSX, PSMD8, SNX6, CADM2, IL23R, SYNGR3, IFIT2, LPIN2, CNTN2, TYMP, FBXL17, ZNF410, CCNYL1, NEIL3, NUP54, PDE3B, HIF1AN, AP4B1, AP3B1, ZNF443, TMEM91, WNT4, NUSAP1, TNFAIP3, HLA-DQA1, TBC1D15, MYO1G, RPS6KA1, CARHSP1, RABGGTB, CDKN3, WARS1, TNFSF8, CUL5, PNCK, UPF3B, MKI67, DUSP10, ACAD8, SLC9B1, UBE2L6, TOP2A, MEF2C, CASP6, LTAP1, IFITM2, ZKSCAN7, RFX5, GNA15, KIF20A, SRGN, ALPK1, BBC3, WNT3, TEFM, DYTN, PARP9, HNRNPF, POU5F2, HTRA4, TRANK1, YME1L1, ASPHD2, RFTN1, ZC2HC1A, KCNA2, ODAPH, SFXN2, SYTL2, TLCD2, FNIP2, CDCA8, MYD88, CYP4X1, DEPDC1B, TAB2, MAN2B1, C14orf93, SESN3, KLRB1, SIPA1L1, IRF9, TTPAL, VMP1, SNRPD1, AP3M1, NDE1, MYBPC2, PAQR4, BIRC3, SLCO4A1, TRPC6, H3C2, MYBL1, NUP42, CCDC110, ABCG1, GZMA, DTX3L, LAMP3, HOXB3, NUDT21, HCFC1R1, OR10AD1, FURIN, MXRA7, GBP5, GPX2, FGFR2, SLC16A8, MRPL4, IL21R, STAT1, STAP1, SLC13A4, CCDC122, SIRAL2, HSPA12A, GLMN, CCL4, OR2T10, ADAMTS14, ASL, IL22, RBBP8, NSUN6, STKLD1, ALDOC, PSMA1, OR4Q3, SACK1D, TIMM10, GBP2, LCE3B, UBE2C, CD19, ETV6, KRABD4, ISG15, SRGAP2, P2RY14, PRDM9, LTK, NFKBIZ, MAP3K8, GBP1, MSRB2, TRAPPC5, RGS1, SFT2D1, SUMO4, H2BC3, DNAJC5, CCL13, CD84, ARPC1B, CPNE9, MINDY2, KLHL5, AOAH, NUMB, SYCP1, SLC1A4, HIF1A, IL18RAP, CALCB, TKTL1, RELL1, CABLES1

Column: ppat.1006226.s012.xlsx-S3_Table-Unnamed_5
Genes (196): ZNF208, AIRIM, GTF2H2C, PHF1, SPTBN1, FANCM, SLC19A3, DYNC2I1, EXOC6, ANKRD13C, SFXN5, MACROH2A2, UBE2D4, PMS1, ATG5, YME1L1, REM2, POLR3D, SLC16A1, TAGLN2, SBF2, PLA2G12A, TULP4, ITFG2, NUF2, NCKAP1, ZNF836, FAM76B, PRUNE1, GCNT1, SIRT4, SIRT5, LRRC66, OR10H1, WHAMM, PSMD11, GSE1, OR4S1, MCMBP, ZNF568, MRPL20, ZFP30, TTC36, FEM1A, WWP1, SNRNP70, PRKD3, KLHL32, NFYA, CDAN1, MORC3, KLHL15, PEX11B, ORC2, DTD1, CBLN1, PTP4A1, BBS2, CACNA1H, POT1, POU5F1B, NCOR2, NOAZFP, FLII, ANKRD49, NR1D1, FBXO45, ZDHHC11, RAB11B, HOMER3, ANOS1, TMX4, DNAJC9, ARMCX4, WDR25, YAE1, SAT2, ASH1L, UQCC3, ROGDI, CCDC142, PCARE, S100A9, SLC9A8, LPCAT4, NRIP1, PPM1G, TYSND1, HACL2, CST11, PRPS1, TP53RK, NLK, ZNF26, ZMYM4, UBQLN1, B3GLCT, DUSP1, CRLF3, KRCC1, RBM4B, ZNF514, ZNF33B, PPIP5K1, SLAMF8, PANK3, LIX1L, FOXD4L1, RFLNB, ZNF749, ID3, H2AC7, NGRN, UFL1, SNRPN, PBX2, SLC14A1, RAD17, RMI1, ITGAV, SHC1, FGF17, SESN1, CEP78, DDX50, MT-ND2, NEFM, SNX12, PGGHG, RTL5, ZNF91, MAGEB17, RPS6KA6, XRCC6, OR5A1, TPM2, TTC21A, SLC8A2, PARP4, ACTN2, RPL7A, VPS33A, ENDOV, TMEM116, CRTC1, SQLE, CEP70, ALG5, PPP1R8, LHPP, IFRD2, LDLR, CYP51A1, NUP62CL, SC5D, SLC38A2, ZNF527, SRPX, RETSAT, ABCC2, CHMP7, SP2, ATP2C1, CLOCK, SMAD4, RASGRP2, ZNF43, CLTRN, MLLT6, HMGN2, ZNF586, BMF, S100A4, ZBTB5, CFAP410, HSPB1, ATXN3, BPHL, COG6, KPNA5, TECTA, PTCH1, SLC25A40, AMN, STON1, SLC9A9, ATG14, ING1, PKD1, LYSET, LIMA1, DCAF4, MYL12BP2, CNP, ASMTL, AGTPBP1
